Paper: PMC12701586
Gene lists read by software from the paper's tables and supplementary files (Rummagene). Names were converted to human gene symbols, whatever the organism studied; row order is not kept.

Column: 12864_2025_12226_MOESM4_ESM.xlsx-RBP_targets_in_disrupted_region-RBP_gene
Genes (148): AARS1, AATF, ABCF1, AGGF1, AGO2, AKAP8L, ALKBH1, ALKBH5, ALYREF, AQR, ATXN2, BCCIP, BCLAF1, BUD13, CAPRIN1, CELF2, CHTOP, CNBP, CPSF1, CPSF2, CPSF3, CPSF4, CPSF6, CPSF7, CSTF2, CSTF2T, DDX21, DDX24, DDX3X, DDX51, DDX55, DGCR8, DICER1, DIS3L2, DKC1, DROSHA, EFTUD2, EIF3A, EIF3B, EIF3D, EIF3G, EIF4A3, EIF4G2, ELAVL1, EWSR1, FAM120A, FASTKD2, FASTKD4, FBL, FIP1L1, FMR1, FTO, FUS, FXR2, GEMIN5, GRWD1, GTF2F1, HLTF, HNRNPA1, HNRNPC, HNRNPD, HNRNPF, HNRNPM, IGF2BP1, IGF2BP2, IGF2BP3, LARP4, LARP7, LIN28A, LIN28B, LSM11, METTL14, METTL3, MOV10, NCBP2, NCBP3, NIP7, NIPBL, NKRF, NOL12, NOLC1, NONO, NOP56, NUDT16L1, NUDT21, NXF1, PABPC4, PCBP1, PHF6, PPIG, PRPF8, PTBP1, PUM2, QKI, RBFOX1, RBFOX2, RBM15, RBM15B, RBM22, RBM47, RBPMS, RO60, RPS3, RTCB, SERBP1, SF3A3, SF3B1, SF3B4, SLTM, SMNDC1, SND1, SRRM4, SRSF1, SRSF10, SRSF3, SRSF7, SSB, STAU1, SUB1, SUGP2, SUPV3L1, TAF15, TARDBP, TIA1, TIAL1, TNRC6A, TNRC6B, TNRC6C, U2AF1, U2AF2, UPF1, UTP18, UTP3, WDR3, WDR33, WDR43, WRN, WTAP, XRN2, YBX3, YTHDC1, YTHDC2, YTHDF1, YTHDF2, YTHDF3, ZC3H7B, ZC3H8, ZNF622
